Gene lists read by software from the paper's tables and supplementary files (Rummagene). Names were converted to human gene symbols, whatever the organism studied; row order is not kept.

Genes (14): TBP, CDKN1B, TP53, CDKN2B, EZH2, RNF135, NFKB2, SUZ12, PSMD11, PTEN, EED, BCL2, MECP2, EIF3A
Column: 10048_2023_718_MOESM1_ESM.xlsx-Foglio1-Table_S1_Sequence_of_primers_for_qPCR_assays
Caption: for normalization. The specific oligonucleotides for the qPCR assays are shown in Supplementary Table **S1**  (XLSX 10 kb)

Paper: PMC10319651
